Paper: PMC8252845 (part 54 of 57)
Gene lists read by software from the paper's tables and supplementary files (Rummagene). Names were converted to human gene symbols, whatever the organism studied; row order is not kept.

Column: mmc5.xlsx-TotalGO-Unnamed_994
Caption: Multimedia component 5
Genes (32): JPH2, ERBIN, MAP3K1, SFRP4, DAPK1, MAPK9, SH3GL2, SRC, TET2, CROT, ETV1, RASSF2, CREBZF, THSD7A, TLR4, OTUB1, ETS1, FHIT, SATB1, GPNMB, FURIN, RAB27A, TNKS2, ING1, BNIP3, BAG1, NEDD4L, MCL1, SLC35F2, TFAM, NCAM1, HDAC2

Column: mmc5.xlsx-TotalGO-Unnamed_995
Caption: Multimedia component 5
Genes (33): PTBP3, FLI1, PDLIM5, ADAM12, VLDLR, KDM3A, PRKAR1A, TFAM, AGPAT2, FKBP5, IL10, CUL2, DICER1, CSNK1A1, IKBKB, NEDD9, CCND3, TET1, RBBP8, TRIM32, SOX6, BTK, ESR1, CXCL2, SECISBP2, BNIP3L, DAPK3, HMGA1, MECP2, ECM1, PRKG1, MORC3, DCUN1D2

Column: mmc5.xlsx-TotalGO-Unnamed_996
Caption: Multimedia component 5
Genes (33): IMPA1, ROCK1, TREM2, TLR7, CD24, INPP5D, COL4A1, CCR6, SPDEF, RBL1, ANP32A, BCL7A, SMARCA4, SP7, RHOA, EIF4G1, SOD3, FZD3, FOXO1, ATG5, CUL2, DDR1, PDCD10, MYO10, COL5A1, S100A8, PDGFC, TRAF6, SETD2, MARF1, HLA-G, EPHA5, HSPA8

Column: mmc5.xlsx-TotalGO-Unnamed_997
Caption: Multimedia component 5
Genes (32): RUNX3, VIM, TET3, PBX1, NCOR2, S100A9, IGF2BP2, STK40, CSNK1A1, SERPINB9, PRDM1, LIN28A, CYP19A1, ZNF611, SOCS2, ABL2, APOA5, HECTD2, SRCIN1, KDM2A, IFIT2, TFAP2A, H2AX, CDKN2A, HDAC9, TGFBI, RAB14, CDKN1C, IRS2, ACSL1, SLC33A1, BRMS1

Column: mmc5.xlsx-TotalGO-Unnamed_998
Caption: Multimedia component 5
Genes (32): EIF3A, SATB2, PTEN, BRCA1, GDNF, ACSL1, RAB1A, TGIF2, WWC1, SPIN1, SMN1, POSTN, EMSY, SERPINH1, FOXO4, BACH1, PIAS3, TNFAIP3, HMGA2, LDHA, PKIA, DHFR, RAN, BDNF, POMC, EIF4E, AMD1, FOXP1, HRAS, MEPE, LCORL, SGPL1

Column: mmc5.xlsx-TotalGO-Unnamed_999
Caption: Multimedia component 5
Genes (33): TNFSF13B, HNF4G, VIM, VEZT, ZFPM2, SOD2, WWP1, TRIM32, BAP1, SHC1, SMAD1, HIF1A, DICER1, PSIP1, CDK19, CREBZF, NR1H4, ENG, ARHGAP5, CREB1, TMEM64, PDHA1, DKK1, GDF5, AGTR1, NFYC, SIRPA, MTPN, MUC1, AMOT, CRIP2, ADRB1, SPRY1

Column: mmc5.xlsx-TotalGO-Unnamed_1000
Caption: Multimedia component 5
Genes (33): TICAM2, ADAM9, NKX3-1, ZNF611, CUL5, RAN, CASP7, NR4A3, ALOX5, CDC42, SMAD1, TLR4, ERBIN, ZNF28, MAGEA2, PIK3R1, ATG4B, NR1H4, NOVA1, CHEK1, MASTL, MAP3K12, AGO1, LATS2, FGFR2, CDC40, FLI1, MT1M, HDAC9, ERN1, GATM, NCOA3, HOXB3

Column: mmc5.xlsx-TotalGO-Unnamed_1001
Caption: Multimedia component 5
Genes (32): APAF1, PRKG1, SOD2, HPSE, HMGA2, TRAF6, REPIN1, CDK3, TSPAN1, MAP3K9, MAP3K7, GCSAM, NR2E1, EIF4G1, ERBIN, BMPR1B, MRPS27, RAD51, UBR5, AGO4, BRCA2, THRB, E2F5, FOXC1, NRF1, ABCB9, DAXX, GDNF, NEDD4L, PCGF2, TCF12, ID1

Column: mmc5.xlsx-TotalGO-Unnamed_1002
Caption: Multimedia component 5
Genes (32): H2AX, MTAP, IDH1, FOXP3, SPDEF, CNR1, NR1H4, CCR6, HIF1A, BCL2L11, SOX5, MCL1, SEMA4D, RXRA, DDR1, CPEB3, FHIT, AKT1, HDAC2, NFIB, CISH, PSMD9, MSLN, SFRP4, MAP3K12, ABL2, SNCG, RPL11, RELA, SH3BGRL, WEE1, ILK

Column: mmc5.xlsx-TotalGO-Unnamed_1003
Caption: Multimedia component 5
Genes (31): WWC1, GRM4, NEFL, CD44, POMC, HOXB3, BCL6, SYCP1, POLE3, NOVA1, MAFB, HNRNPK, FAM135A, LOXL2, ABL2, ING4, POR, IRF4, ECM1, JAK3, RAB23, PICALM, FGFR2, BMPR2, APAF1, LDLR, SERPINH1, IKBKB, BRAP, TWF1, ATG4A

Column: mmc5.xlsx-TotalGO-Unnamed_1004
Caption: Multimedia component 5
Genes (31): CD40, IRF2, ZEB2, CASR, DICER1, NLN, DCUN1D2, WWP1, PTPN9, RDX, CDK3, ATG5, TNF, NABP1, KLF4, MAP3K9, NRAS, SNAI2, PSMD9, WWC1, FLOT1, RYR3, HSPA8, IGF2, PBX3, MAP3K12, BMAL1, LIN28A, SH3GL2, TBC1D9, SLC16A1

Column: mmc5.xlsx-TotalGO-Unnamed_1005
Caption: Multimedia component 5
Genes (31): NDRG2, SFRP4, FKBP1B, MICA, GRM4, CYLD, UBQLN1, IRF9, ZNF611, ZFPM2, FURIN, PIK3R1, FANCA, TRAF3, DNM1L, AR, RBBP4, PAX6, HIPK1, DRD1, CCN1, NLK, NAA10, MMP9, ROBO1, ADAMTS9, SLC31A1, IL32, BNIP3L, PRDM1, PTHLH

Column: mmc5.xlsx-TotalGO-Unnamed_1006
Caption: Multimedia component 5
Genes (32): FOXO4, BTK, CDKN2A, DET1, ABL1, KMT5A, SMAD5, HMGA2, SYNCRIP, PPP1R10, KDM2A, HPSE, MAP3K9, RBAK, EIF3A, HSPG2, ANP32A, TRAPPC2, UBTD2, CDX2, ERCC2, ILF3, ACVR1B, AKT1, TLR7, PIM1, NAIP, BAG1, UBR5, SATB1, IL10, CROT

Column: mmc5.xlsx-TotalGO-Unnamed_1007
Caption: Multimedia component 5
Genes (32): EMSY, CDC7, UBR5, BRCA1, CCNE2, SERPINB9, HMGA1, EXOSC2, CHD9, HIF1A, ITGB3, LRRFIP1, HDAC1, GDF5, NUMB, PTTG1, CCNF, LRIF1, BDNF, TLE4, VGLL4, TET2, ACVR1B, ADRB1, ADAMTS9, IGFBP3, FBXO11, TFAM, RELA, RBFOX2, ABCA1, CD24

Column: mmc5.xlsx-TotalGO-Unnamed_1008
Caption: Multimedia component 5
Genes (32): DEK, DAPK3, ALOX5, COL5A2, TTK, ETV1, SCAI, RHOA, RCAN1, CASP7, NOVA1, HDAC2, BCL6, MYO10, CDKN1C, SRCIN1, FGFR1, NFAT5, ONECUT2, KDM4A, AKT1, CCNE2, TRAF6, ATG16L1, PROS1, CDKN2A, TET2, LDLR, CDKN1A, DNAJB11, MTHFR, SMN1

Column: mmc5.xlsx-TotalGO-Unnamed_1009
Caption: Multimedia component 5
Genes (32): PTK2B, WBP1L, BRCA1, DAPK3, MYBL1, GPC3, ZEB2, TGFBR1, PRPS1, PDGFC, H2AX, ITGB3, ZNRF3, AGTR1, PSIP1, SDC1, ESR1, MAP3K7, DAXX, BDNF, RASSF8, MAPK9, ESRRA, HDAC8, HECTD2, BMI1, IKBKB, GNAI3, PHLPP2, FOXP1, AKT2, PSMD9

Column: mmc5.xlsx-TotalGO-Unnamed_1010
Caption: Multimedia component 5
Genes (30): SATB2, HDAC2, ADAM9, KLHL5, MPL, DICER1, IRF7, NKX3-1, INPP5D, SP7, HSPA8, NCOA1, CNR1, KLK6, SRC, BMAL1, LDLR, ONECUT2, YES1, E2F6, PAX3, GRM4, TRAF3, PTBP3, PRAP1, SUFU, PBX2, CIAPIN1, MECP2, RPL11

Column: mmc5.xlsx-TotalGO-Unnamed_1011
Caption: Multimedia component 5
Genes (30): BMPR2, RXRA, HTR1B, ADAM9, CDK8, PTHLH, CEMIP, DET1, ANXA1, SYCP1, XRCC5, FZD3, TXNIP, ELAVL1, TET1, FOXC1, PRAP1, CKAP5, DEFB4B, CARD10, SMARCA4, YBX1, SHC1, MYCBP, IKBKB, ZEB2, PBX1, EIF4G1, FOXE1, CPEB2

Column: mmc5.xlsx-TotalGO-Unnamed_1012
Caption: Multimedia component 5
Genes (30): ZNF493, BRD7, XPA, NRAS, IRAK1, POLD1, RBL1, BRMS1, PPARA, OTUD7B, DET1, EIF4E, CHD9, FOXJ3, NFIB, MED13, CD274, TGFBI, EIF4G1, KLF6, KDM2A, RNF183, OTUB1, HSPA8, ERN1, NLK, SMAD5, KLF4, HMGA2, GPC5

Column: mmc5.xlsx-TotalGO-Unnamed_1013
Caption: Multimedia component 5
Genes (29): RAB14, TSPAN14, FKBP5, NFAT5, EMSY, POR, CDKN1A, RXRA, PDE7A, TCEAL1, GPS1, IRF4, HRAS, CEP83, DMTF1, BMPR1B, TSPYL2, CUL2, HIPK1, JAK2, KDM2A, VAV3, RNF43, KDM2B, ACVR1B, HIF1A, SMAD1, AR, SEMA4D

Column: mmc5.xlsx-TotalGO-Unnamed_1014
Caption: Multimedia component 5
Genes (30): NAV3, ESRRA, MEPE, L1CAM, CASR, CREBZF, NLN, TET2, PADI2, TRIM32, PRKCD, TGIF2, GRM4, OSBPL6, HOXB3, IL6, KLF6, SYNCRIP, CUL2, APOA5, SLITRK1, WEE1, RASSF5, DHFR, HSPG2, EMSY, LSP1, ERBIN, SET, IKBKE

Column: mmc5.xlsx-TotalGO-Unnamed_1015
Caption: Multimedia component 5
Genes (30): DAPK3, ROBO1, FOXO3, BAP1, LDHA, BRAP, FHIT, SPRY2, CREBZF, CIT, YES1, TCL1A, BTRC, DNAJA4, FKBP1B, SDC4, IMPA1, DKK1, SLC16A1, BCL7A, NFYC, LRIF1, MAP2K7, IER2, FLI1, BAMBI, SDCBP2, POR, ABCA1, CXCL2

Column: mmc5.xlsx-TotalGO-Unnamed_1016
Caption: Multimedia component 5
Genes (29): PTHLH, H2AX, NCOA1, DPYD, CTNNBIP1, PLAU, NABP1, ABL2, TXNIP, DCUN1D2, HDAC9, CDX2, TTK, TFAM, BCL2, HNRNPA3, HOXB3, HSPA1B, RABEP1, ZNF28, CASR, FLI1, VIM, TLR4, GIT1, TNK2, TF, COL5A2, SP7

Column: mmc5.xlsx-TotalGO-Unnamed_1017
Caption: Multimedia component 5
Genes (31): OTUD7B, RND3, MYO10, PPARA, GNAI3, ANP32A, E2F5, DAPK1, GDNF, REPIN1, TFAM, PAK4, TGFBR1, PRKG1, CPEB2, STK4, SLC11A2, SERPINH1, IKBKE, BCL7A, SMAD5, PAX6, IGFBP3, TRAF6, FXN, MTTP, GPNMB, RAN, GRB2, TCF4, DR1

Column: mmc5.xlsx-TotalGO-Unnamed_1018
Caption: Multimedia component 5
Genes (28): SPDEF, ETS1, CDC27, VLDLR, SYK, CDKN2A, ILF3, KDM3A, WWC1, ZFP36, PBX2, FGFRL1, OTUB1, SOX5, RCAN1, FYRD1, TNFRSF11A, JPH2, PDE7A, CSNK1A1, FLOT2, SUFU, CHUK, RAB23, ACVR1B, SOD2, H2AX, PIK3CD

Column: mmc5.xlsx-TotalGO-Unnamed_1019
Caption: Multimedia component 5
Genes (29): DAPK3, LIN28A, NR1H4, BRCA1, ING1, KLF12, TP53I11, ZNF83, ADAMTS9, IER2, CD44, SERPINH1, PDGFC, FOXE1, SDC1, CUL2, SOD3, VGLL4, CISH, ABCC2, ACSL1, PSAP, GSTP1, PDCD10, CCND3, IL6, ATG9A, PIK3R1, HTR1B

Column: mmc5.xlsx-TotalGO-Unnamed_1020
Caption: Multimedia component 5
Genes (29): UBR5, DND1, KLHL5, CCL5, IRAK1, XPA, SLC33A1, DYRK1A, SECISBP2, ETV1, CDKN2A, TNF, PAK4, IGF2BP2, HIF3A, FMR1, SLC31A1, APAF1, ACSL1, FOXO3, FGFR2, E2F6, SPP1, STK40, SLC35F2, DICER1, ZNRF3, SETD2, ONECUT2

Column: mmc5.xlsx-TotalGO-Unnamed_1021
Caption: Multimedia component 5
Genes (30): PPM1K, KSR1, FBN2, BCL7A, DICER1, MAP3K12, SGPL1, CCNE2, AGTR1, HERC4, CREG1, LCORL, PAK4, CDK8, BRCA1, ZNF611, TDG, TF, ATG12, COL4A1, VAV3, TET3, CDK3, ESR1, TSPYL2, ZFP36, FOXO4, PLCXD3, CCN1, CPEB2

Column: mmc5.xlsx-TotalGO-Unnamed_1022
Caption: Multimedia component 5
Genes (29): L1CAM, SHANK2, RECK, SATB1, OTUB1, CDK1, FAM135A, PIAS3, CTNND1, HMGA2, IRS2, AGO1, FSCN1, PADI2, TWF1, INPP5D, PKN2, RAB1A, VIM, DAPK1, NR1H3, DNM1L, GDF5, AGTR1, LZTS1, ZFP36, EIF4E, ADAM9, MYBL1

Column: mmc5.xlsx-TotalGO-Unnamed_1023
Caption: Multimedia component 5
Genes (30): CUL2, CREB1, CRIP2, HMGA1, ALOX5, RXRA, SMAD1, BAMBI, CD274, RAN, HDAC2, SOCS4, HIF1A, AGO4, PBX1, TWF1, MAP3K9, RNF183, MTPN, AIFM3, ACTR2, SPIN1, ARHGAP5, CCL5, CPEB1, MCC, BCL10, RBFOX2, ZNF83, BTRC

Column: mmc5.xlsx-TotalGO-Unnamed_1024
Caption: Multimedia component 5
Genes (30): TP73, SH3BGRL, CHEK1, SOD2, DAXX, MRPS27, NOVA1, TNFSF13B, LGALS9, SDHD, RHOA, PTP4A1, MAP3K9, LATS2, JAK2, KLF6, NDRG2, IKBKB, RXRA, NR1H3, DPYD, CROT, SMAD1, MAGEA3, CD8A, RBBP8, POLD1, ANAPC16, NRF1, APOA5

Column: mmc5.xlsx-TotalGO-Unnamed_1025
Caption: Multimedia component 5
Genes (30): NUMB, AKT1, DR1, PSMD9, VIM, MASTL, KDM3A, HRAS, HECTD2, MRPS27, TCF12, SKI, LSP1, PTBP3, RAD51, CASP8AP2, CPEB1, ROCK1, BCL2L11, MAFB, RPL11, NR1H4, CCL5, POR, DDR1, IARS1, SULT1A1, PRKACB, HSPA8, KLF6

Column: mmc5.xlsx-TotalGO-Unnamed_1026
Caption: Multimedia component 5
Genes (31): CASP8AP2, ITGB3, PICALM, SLC16A1, MBNL3, APAF1, S100PBP, RAN, BMPR2, PODXL, CASR, SATB2, CHUK, TRIM32, ABL2, MAPK8, NR1H3, NDRG2, RUNX3, SDCBP2, PTMS, EIF4G1, IDH1, GRM4, KCMF1, HSPA1B, MSLN, ID1, IL32, POR, CXCL2

Column: mmc5.xlsx-TotalGO-Unnamed_1027
Caption: Multimedia component 5
Genes (30): FOXP3, GREM1, SHC1, SRSF11, ABL2, WWC1, SETD2, CPEB1, IMPA1, SMAD5, IRF2, ABCC2, ROBO1, AKT1, PRKCZ, YAP1, LDLR, SOD2, TRIM71, CASR, TNK2, RND3, SLC2A1, CXCL12, PBX3, CKAP5, KLF4, MAP3K12, BACH1, JAK3

Column: mmc5.xlsx-TotalGO-Unnamed_1028
Caption: Multimedia component 5
Genes (30): SYK, CDC42, VEGFA, NR1H4, IGF2, ACVR1B, WWP1, CCL7, HNRNPK, ROBO1, LOXL2, MPRIP, TFAM, WWC1, CASP8AP2, DIRAS3, HDAC9, AR, ZEB2, ERN1, TGFBI, ITGB3, DRD1, CXCR4, CLTC, GPNMB, EMSY, FMR1, TWF1, RBBP4

Column: mmc5.xlsx-TotalGO-Unnamed_1029
Caption: Multimedia component 5
Genes (29): PIM1, MACC1, MAP3K9, TET2, CYLD, RYR3, ING1, GADD45A, UHRF1, APAF1, GDNF, VLDLR, CREG1, FLOT1, ITGA6, PIK3R1, YAP1, CREBZF, LDLR, BMPR1B, CSNK1A1, CYBB, TRAF3, MEPE, GLI3, TFAM, HSPG2, PTTG1, GREM1

Column: mmc5.xlsx-TotalGO-Unnamed_1030
Caption: Multimedia component 5
Genes (30): DET1, NEDD4L, SOD3, TRAPPC2, DAPK3, MYO10, SECISBP2, FRAT1, HELLS, HDAC1, RAD50, NAIP, ST3GAL1, FANCA, VEGFA, WEE1, UHRF1, YWHAZ, BAP1, MYC, FYRD1, PDGFC, ABCA1, MAP3K12, UBQLN1, PKN2, NDRG2, TRAF6, RAB1A, ZEB2

Column: mmc5.xlsx-TotalGO-Unnamed_1031
Caption: Multimedia component 5
Genes (31): BMP2, COL4A1, CDC7, DNM1L, NAIP, PPP1R10, SP7, UBR5, IGF2BP2, CREB1, CSNK1A1, YAP1, CPEB2, LCOR, AKT1, SCAI, LDOC1, ACSL1, TRAF3, CISH, BRAP, H2AX, CHD9, PROS1, COL5A2, NCAM1, MYC, MORC3, PKP4, ITGB1, HOXB3

Column: mmc5.xlsx-TotalGO-Unnamed_1032
Caption: Multimedia component 5
Genes (31): ITGB3, FGFR2, MAP3K9, MYADM, NABP1, DET1, OTUB1, BCL10, LCORL, REPIN1, KLHL5, MYBL1, CHEK1, NFAT5, CLTC, IRS2, GPC3, DVL1, HDAC8, EIF4E, UBR5, ITCH, CPEB2, FGFR1, LDHB, TGFBR1, TLE4, SERPINH1, STX16, VEGFC, NCOR2

Column: mmc5.xlsx-TotalGO-Unnamed_1033
Caption: Multimedia component 5
Genes (31): FBN2, FKBP5, NFIA, LDLR, MAPK9, CDK3, CIAPIN1, RASSF5, ITCH, CCNE2, MTHFR, CHD9, FSCN1, PTP4A1, SPIN1, ERCC2, TCF12, OTUB1, FHIT, PBX2, TAB3, POMC, UHRF1, NDRG2, SMAD1, PAX6, SRC, CDC27, HDAC2, JMY, EPHA5

Column: mmc5.xlsx-TotalGO-Unnamed_1034
Caption: Multimedia component 5
Genes (29): NFAT5, MECP2, FAF1, ZEB2, ILF3, IKBKB, FAM135A, PRKACB, DICER1, CUL2, MCM3, INPP4B, TNFSF13B, BMI1, ZFPM2, FOXE1, RAB23, ERBIN, AKT1, ARHGAP5, TET1, NPNT, XIAP, NR0B1, LRRFIP1, YES1, MYBL1, CEMIP, MYC

Column: mmc5.xlsx-TotalGO-Unnamed_1035
Caption: Multimedia component 5
Genes (29): SOCS2, APOA5, HDAC2, HSPA8, BRD7, ITGB3, IL10, PHLPP2, MBNL3, HPSE, TRAF3, VEGFC, FZD3, MASTL, MRPS27, ATG16L1, PCNA, LATS2, VGLL4, CYP2J2, RAB27A, DCUN1D2, IDH1, TXNIP, XPA, RBL1, SMAD1, KLK6, SMARCA4

Column: mmc5.xlsx-TotalGO-Unnamed_1036
Caption: Multimedia component 5
Genes (30): ANXA1, BCL7A, RELA, ITCH, IFT38, ERBIN, DMTF1, BCAR1, ABL2, SRSF11, TNFAIP3, JUN, LDHA, FLI1, RAD51, LDLR, AKT2, OTUD7B, HMGA2, DET1, ID1, RBFOX2, ETV1, TSPYL2, LGR4, NAA10, TAX1BP1, IKBKB, BRMS1, RAB14

Column: mmc5.xlsx-TotalGO-Unnamed_1037
Caption: Multimedia component 5
Genes (30): MARF1, PRKCD, RABEP1, FOXP3, WWC1, VIM, GATA3, HSPA8, PADI2, TRAF6, TACSTD2, EPHA5, TSPAN14, ANP32A, MSLN, TRAF3, BCL6, NR4A3, JAK3, RASSF5, MRPS27, TNFRSF11A, CEMIP2, CROT, TGIF2, ESR1, DIRAS3, CHD9, PAX3, HIF1A

Column: mmc5.xlsx-TotalGO-Unnamed_1038
Caption: Multimedia component 5
Genes (30): IGF2, BAMBI, IER2, DHFR, ABCB9, GADD45A, TRIM71, BMAL1, CPEB3, INPP5D, BCL7A, XRCC5, GPC5, KDM2A, SOCS2, WWP1, CYP2C8, DDR1, ADAMTS9, RAN, PCGF2, DKK1, TXNIP, HNRNPK, H2AX, PBRM1, EDN1, PTBP3, CYP19A1, NFAT5

Column: mmc5.xlsx-TotalGO-Unnamed_1039
Caption: Multimedia component 5
Genes (30): CDKN2A, LOXL2, SOD2, RASSF5, DICER1, NEFL, NFYC, RASSF2, PHLPP2, TNFAIP3, PBX1, TLR4, CPEB3, ZNF493, VIM, OTUD7B, EIF4G1, IARS1, FRAT1, ABL2, PSMD9, FLOT1, CYLD, SLC39A8, NLK, EMSY, CYP2C19, PIK3R1, KDM2B, PKIA

Column: mmc5.xlsx-TotalGO-Unnamed_1040
Caption: Multimedia component 5
Genes (31): SLC2A1, ZNF28, UBQLN1, CDC7, SLC16A1, MTTP, KMT5A, NR1H4, SLITRK1, FZD3, PRKG1, NEDD9, CREBZF, POLD1, YES1, SLC11A2, ACTG1, GPS1, CARHSP1, RNF43, NAIP, RYR3, LCOR, NEFL, RAN, MAP3K14, BRCA1, RUNX2, SPRY1, PAK4, HSPA1B

Column: mmc5.xlsx-TotalGO-Unnamed_1041
Caption: Multimedia component 5
Genes (31): NR1H4, FOXO1, E2F5, UBR5, IFI27, ONECUT2, FBXO11, OSBPL6, STX16, FANCA, HRAS, TXNIP, PTHLH, SPRY2, FLOT2, HMGA2, RND3, APAF1, TGFBI, GATM, SPDEF, FGFR1, WWC1, PPP1R10, ZFP36, MAP3K14, ZNF217, NR4A3, IKBKE, FLI1, SRGAP2

Column: mmc5.xlsx-TotalGO-Unnamed_1042
Caption: Multimedia component 5
Genes (30): CTNNBIP1, HIF1A, TLE4, SYK, CCNE2, CDKN1A, NFIA, TNFRSF11A, MAP3K12, MEPE, SMAD5, FURIN, ILK, OTUD7B, PIK3R1, TRAF6, TFAP2A, ADAM9, PCGF2, RASSF5, TRIM32, SOX5, CIT, PTPN9, ZNF83, TBXA2R, PSAP, POLE3, PKP4, UBE2A

Column: mmc5.xlsx-TotalGO-Unnamed_1043
Caption: Multimedia component 5
Genes (29): POSTN, ACVR1B, H2AX, MAGEA3, YES1, ING1, FXN, MTHFR, ESRRA, SMARCD1, PSMD9, CPEB3, MAPK9, TNFRSF11A, LIN28A, ING4, BAP1, BTK, CD44, IMPA1, RNF183, MYADM, XIAP, ST3GAL1, DNM1L, HNRNPA3, MYBL1, FURIN, PTPN1

Column: mmc5.xlsx-TotalGO-Unnamed_1044
Caption: Multimedia component 5
Genes (30): TCL1A, TWF1, IER2, MAP3K14, SERPINH1, PAK4, TNF, HOXB3, PIK3CD, SECISBP2, BMI1, TXNIP, BTK, TNKS2, SLC31A1, RXRA, SNAI2, GRB2, CYP2J2, HDAC9, ERCC2, SPP1, BRCA2, CCL5, DAPK3, ICOSLG, MECP2, GRM4, HDAC2, NAIP

Column: mmc5.xlsx-TotalGO-Unnamed_1045
Caption: Multimedia component 5
Genes (29): SMARCA4, NCOA1, ZNRF3, ANXA1, IFI27, HERC4, COL4A1, CCN1, NR1H3, LRRFIP1, CDC27, ETS1, RNF43, JUN, MTAP, IKBKB, FOXO4, GDNF, IL13RA1, MAP3K9, KLF12, CD24, IRF9, FOXP1, UBR5, SHANK2, PTHLH, REPIN1, KLF6

Column: mmc5.xlsx-TotalGO-Unnamed_1046
Caption: Multimedia component 5
Genes (31): CPEB1, IFNB1, CXCR6, MUC1, AGPAT2, POR, ZNF83, ALOX5, HIF3A, NUMB, ATG16L1, PAK4, HSPA8, CEMIP2, FHIT, FURIN, SATB1, SP7, SMAD5, IKBKE, NDRG2, CCNE2, CDK1, IRS2, CARD11, ELAVL1, PDCD10, TACSTD2, DICER1, SRCIN1, FYRD1

Column: mmc5.xlsx-TotalGO-Unnamed_1047
Caption: Multimedia component 5
Genes (30): NDRG2, CISH, CCNF, SLC33A1, PLCXD3, ZNF611, AKT2, FOXP1, LGALS9, OTUB1, BTK, CASP8AP2, HMGA1, ACVR1B, ZFP36, AKT1, MAGEA2, CYP2C8, HDAC2, CASR, COL5A1, SPIN1, KDM2B, PPARA, KDM2A, DAXX, TNFRSF11A, RAB23, PPM1K, TSPAN14

Column: mmc5.xlsx-TotalGO-Unnamed_1048
Caption: Multimedia component 5
Genes (30): EMSY, IL6, CYP2C19, HMGA2, IKBKB, RPL11, FKBP5, MAPK8, DCUN1D2, IFIT2, TNFSF13B, GREM1, PAK4, TDG, DHFR, MUC1, RECK, AKT1, ZNF83, TFAM, DEK, SH3GL2, ITGB3, SPRY2, FGFR2, RHOA, CD24, PAX3, TET2, ELOVL1

Column: mmc5.xlsx-TotalGO-Unnamed_1049
Caption: Multimedia component 5
Genes (30): CSNK1A1, PTEN, MASTL, NTF3, XRCC5, CTNNBIP1, PIAS3, CD151, NAA10, CREBZF, MAGEA2, ACTR2, BNIP3L, LDLR, NR1H3, ITGB3, HECTD2, TRPS1, ZFP36, DAPK3, CDK3, BMPR2, CUL2, VEGFA, HSPA8, SRCIN1, PHF14, MAGEA3, HIF1A, RUNX2

Column: mmc5.xlsx-TotalGO-Unnamed_1050
Caption: Multimedia component 5
Genes (28): ZNF493, FLI1, CPEB1, FOXP1, CKAP5, SP7, FAM135A, IL34, YAP1, MTPN, ZEB2, CCL5, FOXO3, PTK2B, BMP7, APOA5, ACSL1, LDLR, FXN, AMOT, ANP32A, ZNF217, TLR7, NOVA1, ID1, SATB2, KLF4, TP73

Column: mmc5.xlsx-TotalGO-Unnamed_1051
Caption: Multimedia component 5
Genes (28): ADAMTS9, ZEB2, GPS1, SOX5, APOA5, PIK3CD, FOXP3, ZNF248, UBE2A, TRAF6, IRF7, SERPINH1, IL10, MUC1, NRF1, TRAF3, NCOA3, PSMD9, SERPINB9, NR1H3, AR, STIM1, KLHL5, SHC1, LDHA, CLTC, TF, SKI

Column: mmc5.xlsx-TotalGO-Unnamed_1052
Caption: Multimedia component 5
Genes (28): LDHA, RBFOX2, KLF12, HSPG2, PTPN1, BCL2L11, OSBPL6, ERN1, DET1, PTHLH, CDC27, RABEP1, ATG12, GLI3, PODXL, ABCB1, MCC, TRAF3, CD44, PSIP1, MYCBP, TSPAN1, CDKN2A, UHRF1, H2AX, CPEB1, HNRNPK, MAGEA2

Column: mmc5.xlsx-TotalGO-Unnamed_1053
Caption: Multimedia component 5
Genes (27): SAPCD2, PRKCZ, CROT, CEP83, FZD3, CHD9, SERPINH1, FLOT1, ABCA1, NKX3-1, GREM1, HIF3A, SNCG, INPP4B, TNF, BRCA1, CIT, VIM, TNKS2, CASP8AP2, BMPR1B, SMAD5, PICALM, SLC7A6, MYC, YWHAZ, DND1

Column: mmc5.xlsx-TotalGO-Unnamed_1054
Caption: Multimedia component 5
Genes (27): WEE1, ACVR1B, SOCS6, GREM1, IRF2, NFAT5, COL5A2, CCL7, ZNF611, IL13RA1, CHD9, ITGB1, VIM, ONECUT2, FOXC1, VEGFC, PTBP3, RAN, CCN1, UBQLN1, KDM3A, PCDH9, DICER1, HNRNPA3, VEGFA, BMPR1A, EIF4E

Column: mmc5.xlsx-TotalGO-Unnamed_1055
Caption: Multimedia component 5
Genes (28): VEGFA, ATG4A, ATG9A, ACTR2, AGPAT2, SOD2, RNF183, TET2, ZNFX1, ITCH, YAP1, BRAP, NFAT5, SATB1, EIF4G1, GRB2, MAP2K7, SMAD1, RAN, TGFBR1, PPP1R10, NFIB, RAB18, DRD1, ZNF611, HIF1A, RASSF5, CYBB

Column: mmc5.xlsx-TotalGO-Unnamed_1056
Caption: Multimedia component 5
Genes (28): SLC2A1, IRF4, CLTC, YES1, HMGA2, VEGFA, NABP1, JMY, DAPK3, CD40, PHLPP2, SETD2, SOD2, PTTG1, MRPS27, HMGA1, TLE4, YAP1, TP73, EPHA5, BCL2, NR1H4, RXRA, PBX2, COL5A1, ABCB9, ETS1, RAD50

Column: mmc5.xlsx-TotalGO-Unnamed_1057
Caption: Multimedia component 5
Genes (28): NLN, TGFBI, FOXE1, PRKAR1A, TET3, MMP9, TXNIP, APAF1, ZNRF3, IFIT2, NR1H4, SRGAP2, HELLS, DDR1, PSMD9, CLTC, SOCS2, HIF1A, YAP1, BMP2, RHOA, FGFRL1, PAX6, UHRF1, FAF1, MTHFR, SKI, KLF6

Column: mmc5.xlsx-TotalGO-Unnamed_1058
Caption: Multimedia component 5
Genes (28): MAP3K12, ABL2, SP7, PROS1, CLTC, PDCD10, ILF3, OTUD7B, IFT38, GRM4, ABL1, BMI1, MEPE, XPA, CXCR4, TNFAIP3, RAB27A, PTEN, UHRF1, FKBP1B, GNA13, GSTP1, APAF1, NOVA1, POR, DVL1, PRKCZ, MYC

Column: mmc5.xlsx-TotalGO-Unnamed_1059
Caption: Multimedia component 5
Genes (28): VGLL4, CASR, SOX6, MYC, MTTP, TNFRSF11A, CCL7, SATB2, EXOSC2, TNFSF11, KLK6, CDX2, CPEB2, BAP1, RASSF5, TSPYL2, NCAM1, UHRF1, SPRY1, TAB3, SLC16A1, TBC1D14, AMOT, SLC33A1, GPC3, PSMD9, MAP3K12, DNM1L

Column: mmc5.xlsx-TotalGO-Unnamed_1060
Caption: Multimedia component 5
Genes (28): IGFBP3, PDLIM5, WWC1, GRM4, RAB1A, MYC, ANXA1, IER2, PTHLH, TFAM, ETV1, OTUB1, NCOA3, HOXB3, CYBB, NR4A3, VEGFC, KDM4A, DNM1L, YES1, TWF1, PADI2, GRB10, SHC1, CIAPIN1, TDG, MARF1, NR0B1

Column: mmc5.xlsx-TotalGO-Unnamed_1061
Caption: Multimedia component 5
Genes (26): PCNA, PCGF2, PIAS3, DYRK1A, MAP3K9, FKBP5, TSPAN1, RAD50, TXNIP, ACVR1B, REPIN1, CREB1, TIA1, WWP1, BAMBI, PRPS1, PTHLH, CEMIP, TWF1, VEGFC, CSNK1A1, CYP19A1, ITCH, ESR1, CEMIP2, RCAN1

Column: mmc5.xlsx-TotalGO-Unnamed_1062
Caption: Multimedia component 5
Genes (27): CUL2, SNCG, KSR1, INPP5D, SMAD5, GPC5, FHIT, PAK4, BRD7, PIK3R1, TET2, SDHD, NUMB, SDC1, MYD88, MTPN, PKIA, ACSL1, CPEB3, MPL, CHEK1, BMP2, EPHA5, NCAM1, LGR4, MAP3K9, OTUD7B

Column: mmc5.xlsx-TotalGO-Unnamed_1063
Caption: Multimedia component 5
Genes (28): GATA3, PBX1, AKT1, SLC6A6, SOCS2, DMTF1, MAP3K14, HNF4G, DAPK3, TCF12, MCM8, APOA5, IARS1, ERN1, ZFP36, ST3GAL1, NRF1, ACVR1B, CTNND1, NUMB, ITCH, IKBKE, BMPR1A, KLHL5, RAB23, YBX1, PTPRD, KDM2B

Column: mmc5.xlsx-TotalGO-Unnamed_1064
Caption: Multimedia component 5
Genes (28): AKT1, DCUN1D2, NAIP, EPHA5, BMPR1B, ITGB3, TNFRSF11A, MCM3, ATG4A, HSPA1B, POLD1, BCL2L11, ZNF83, ATG12, TET2, SLITRK1, GATM, DVL1, FOXJ3, E2F6, PRKCD, EDN1, IDH1, TNFAIP3, LDHA, SCO2, IFI27, AIFM3

Column: mmc5.xlsx-TotalGO-Unnamed_1065
Caption: Multimedia component 5
Genes (26): CUL2, NAA10, PAK4, RASSF2, HRAS, MAP3K1, UBR5, MAGEA3, TCEAL1, TRAPPC2, INPP4B, FURIN, CDK8, TAB3, ITGB3, RAN, THRB, PBRM1, DAPK3, SPRY2, LDLR, CD40, PICALM, RND3, SPRY1, BRAP

Column: mmc5.xlsx-TotalGO-Unnamed_1066
Caption: Multimedia component 5
Genes (28): SOCS2, BTK, ZEB2, ZFP36, NR0B1, IRF2, APOA5, SYK, LDLR, MMP9, TBC1D2, ILK, TRIM32, CTNNBIP1, NR1H4, CCNE2, SLC11A2, CDC7, SET, NEDD9, NR4A3, ROCK1, ANP32A, SP7, NABP1, EIF4E, CCL5, LZTS1

Column: mmc5.xlsx-TotalGO-Unnamed_1067
Caption: Multimedia component 5
Genes (28): FXN, ING4, DRD1, RUNX3, CPEB2, NR4A3, ADAMTS9, ZEB2, TRAF3, LDHA, CD274, ING1, CD24, NR1H3, IMPA1, FLOT2, MAP3K12, PCNA, SMAD1, SHANK2, ABL1, PAX6, FOXO1, SDC4, PCGF2, MYBL1, TNFAIP3, FGFR1

Column: mmc5.xlsx-TotalGO-Unnamed_1068
Caption: Multimedia component 5
Genes (27): SNAI2, SECISBP2, HDAC9, ILF3, TBXA2R, MAP3K9, OTUB1, JAK2, CDKN2A, PIK3CD, MRPS27, PLAU, DET1, PSAP, CPEB1, TRAF3, TFAP2A, GATA3, CPEB3, HDAC2, SIRPA, PTTG1, RABEP1, EXOSC2, SRCIN1, NR4A3, PPM1K

Column: mmc5.xlsx-TotalGO-Unnamed_1069
Caption: Multimedia component 5
Genes (28): BCL7A, CASP8AP2, DOCK4, HELLS, CPEB1, ACTG1, DET1, POSTN, BRCA1, LSP1, GDNF, CUL2, PCGF2, KLF12, DDR1, IRF9, FOXP1, KDM4A, MGST2, AKT1, COL4A1, MAPK9, SMARCD1, IKBKB, EDN1, STK4, MAP3K14, CDC42

Column: mmc5.xlsx-TotalGO-Unnamed_1070
Caption: Multimedia component 5
Genes (27): NFAT5, HSPA8, CCN5, RBAK, HIF3A, SPP1, SDCBP2, LDLR, ARFIP1, ABL2, STIM1, MUC1, GREM1, MT1M, PRPS1, FOXO1, SOD2, APOA5, PROS1, IRS2, BBC3, FYRD1, MACC1, IFI27, SRGAP2, ONECUT2, CPEB3

Column: mmc5.xlsx-TotalGO-Unnamed_1071
Caption: Multimedia component 5
Genes (28): TNK2, SPIN1, JPH2, NEFL, MECP2, ICOSLG, ETV1, WWC1, MPL, BRCA2, KDM2A, GPC3, MARCKS, CCNF, CISH, DND1, FURIN, PLCXD3, HERC4, TFAP2A, ZEB2, MAGEA2, MAP3K12, VEGFA, NEDD4L, RASSF5, ACTG1, ADAM9

Column: mmc5.xlsx-TotalGO-Unnamed_1072
Caption: Multimedia component 5
Genes (27): GPNMB, YES1, CIAPIN1, MGST2, RASSF5, YAP1, YBX1, CD24, TRAF3, BCL7A, EMSY, POMC, SMARCA4, POSTN, DEK, BTK, MTAP, CDK1, CCND3, DNM1L, ESR1, FGFR2, WWP1, CASP8AP2, RECK, RNF183, TNFSF13B

Column: mmc5.xlsx-TotalGO-Unnamed_1073
Caption: Multimedia component 5
Genes (27): MAP3K9, LGALS9, MAP3K14, CLTC, RXRA, PTK2B, SLC7A6, YES1, TXNIP, ABCB1, MT1M, VIM, CREBZF, SRCIN1, PIK3R1, MASTL, BRMS1, FOXJ3, INPP5D, CD24, ACTR2, CDK3, RDX, IFNB1, TREM2, CEMIP, C1QTNF9

Column: mmc5.xlsx-TotalGO-Unnamed_1074
Caption: Multimedia component 5
Genes (26): OTUD7B, RAN, PBX1, PTPN9, FOXP1, PTMS, IRF7, SLC22A7, ID1, TP73, KLF6, TXNIP, MAPK8, DET1, ZFPM2, BRD7, FAM135A, FLI1, VLDLR, DHFR, UHRF1, ST3GAL1, NUMB, BRCA2, SRCIN1, STK40

Column: mmc5.xlsx-TotalGO-Unnamed_1075
Caption: Multimedia component 5
Genes (27): SKI, SGPL1, POLD1, IFNB1, NFYC, IKBKE, IL10, TCEAL1, SOD2, DMTF1, FOXP1, SH3GL2, YAP1, MYC, IGF2BP2, MUC1, NDRG2, FOXP3, POR, NAIP, RNF43, MYCBP, ATG4B, IFI27, CHD9, TRAF6, TRPS1

Column: mmc5.xlsx-TotalGO-Unnamed_1076
Caption: Multimedia component 5
Genes (25): NFAT5, ENG, ZNF28, PODXL, LCORL, PRKCD, UBR5, IKBKE, HTR3E, MED13, CASR, H2AX, HPSE, VEGFC, TNFRSF11A, SET, BNIP3L, NR1H4, HNRNPK, RBFOX2, AKT1, CLTC, MUC1, FURIN, MPRIP

Column: mmc5.xlsx-TotalGO-Unnamed_1077
Caption: Multimedia component 5
Genes (26): ITCH, HRAS, FSCN1, MAGEA2, BTK, SERPINH1, APAF1, ZNF248, TNFRSF11A, E2F5, CCNE2, IER2, SH3GL2, PBRM1, TLR7, CROT, CEP83, PRKCZ, AGO1, FLOT1, TFAM, UHRF1, PHLPP2, ITGB3, SDC4, RELA

Column: mmc5.xlsx-TotalGO-Unnamed_1078
Caption: Multimedia component 5
Genes (24): UBQLN1, SLC39A8, AGO4, CDC27, SOX5, SERPINB9, BCL6, LDLR, MYC, EPHA5, PLAU, ARHGAP5, BNIP3L, MAP3K12, ICOSLG, MYBL1, NAV3, PAK4, CCL7, CSNK1A1, YES1, TRIM32, GLI3, PTBP3

Column: mmc5.xlsx-TotalGO-Unnamed_1079
Caption: Multimedia component 5
Genes (24): CYBB, HDAC2, LATS2, PSIP1, EIF4G1, STK4, TXNIP, MAP2K7, IMPA1, CD24, SLC11A2, SOCS2, MAFB, CD44, DNM1L, NCAM1, PPP1R10, ZEB2, TLR7, DICER1, YWHAZ, ZFP36, ACSL1, BMAL1

Column: mmc5.xlsx-TotalGO-Unnamed_1080
Caption: Multimedia component 5
Genes (24): NKX3-1, FLOT2, HDAC9, RAD51, PDLIM5, JPH2, OTUD7B, TRAF3, SERPINB9, TNFAIP3, TLE4, IKBKB, CCN1, BCL2, TWF1, KLHL5, RAD50, PBX3, ITGB1, SHANK2, CARD10, MUC1, ZNF611, SLC2A1

Column: mmc5.xlsx-TotalGO-Unnamed_1081
Caption: Multimedia component 5
Genes (25): BMP2, TGFBI, FOXC1, HSPA8, NLK, SPRY1, RNF43, SMN1, CHD9, MTHFR, HMGA2, SATB1, ITCH, ATG12, MAGEA2, MAGEA3, TCF4, CCL5, RBBP4, ZNFX1, CCND3, MAP3K9, SERPINB5, PSAP, GDNF

Column: mmc5.xlsx-TotalGO-Unnamed_1082
Caption: Multimedia component 5
Genes (24): TRIM71, DVL1, BMI1, HIF1A, CCL5, KMT5A, PIM1, NDRG2, JMY, FGFRL1, TREM2, ACTG1, NFIB, IKBKE, MEPE, HMGA1, KDM2A, SMARCD1, NR1H3, NR4A3, PSIP1, INPP4B, CISH, EPHA5

Column: mmc5.xlsx-TotalGO-Unnamed_1083
Caption: Multimedia component 5
Genes (24): PCGF2, TAB3, EIF4E, AKT1, SLC6A6, IRF4, CPEB1, NKX3-1, SPP1, IER2, GSTP1, RHOA, STK40, FGFR2, STIM1, EMSY, ALK, SRGAP2, VSNL1, KLK6, NOVA1, BAP1, FAF1, HDAC1

Column: mmc5.xlsx-TotalGO-Unnamed_1084
Caption: Multimedia component 5
Genes (23): ANXA1, LOXL2, MCM3, CREBZF, PSMD9, HERC4, STMN1, IFT38, MARCKS, NLN, FBXO11, FOXC1, ITGB3, DYRK1A, GNA13, HOXB3, SMAD1, CPEB3, RAB27A, NR0B1, STIM1, SGPL1, SCAI

Column: mmc5.xlsx-TotalGO-Unnamed_1085
Caption: Multimedia component 5
Genes (23): CDK1, FKBP1B, ENG, RYR3, PCNA, NFIB, YES1, KSR1, CDK3, CDKN1A, MAP3K14, GPC5, MRPS27, CASP8AP2, SATB2, SOCS2, HDAC8, FLI1, LDLR, SOX6, SLC16A1, PAK4, REPIN1

Column: mmc5.xlsx-TotalGO-Unnamed_1086
Caption: Multimedia component 5
Genes (24): FANCA, ZEB2, SRC, ESRRA, MARF1, IRF4, LGR4, TNFAIP3, TXNIP, ZFP36, GREM1, AGO1, CTNND1, LGALS9, IFI27, SHC1, TRAF6, DDR1, SFRP4, KDM2B, FHIT, PTHLH, ABCB1, CDX2

Column: mmc5.xlsx-TotalGO-Unnamed_1087
Caption: Multimedia component 5
Genes (24): AIFM3, TBC1D2, ZNF83, FURIN, NLN, AGO4, CYP19A1, TRAF3, MAPK8, RAB23, ABL2, SPRY2, IGFBP3, TET1, TCL1A, RNF43, VEGFA, GATA3, PKP4, SMAD5, IL10, H2AX, TIA1, GREM1

Column: mmc5.xlsx-TotalGO-Unnamed_1088
Caption: Multimedia component 5
Genes (24): HLA-G, RBL1, TRPS1, PKIA, BTK, CDC27, EDN1, NCOA1, MTTP, DET1, VEGFA, RCAN1, MAMDC2, SH3BGRL, CCL5, RBBP8, FKBP1B, PCGF2, YAP1, MYADM, IKBKE, DCUN1D2, ACVR1B, MYD88

Column: mmc5.xlsx-TotalGO-Unnamed_1089
Caption: Multimedia component 5
Genes (24): ERN1, RASSF2, PPM1K, HNF4G, CTNNBIP1, DACT3, MAFB, SDC1, RBFOX2, NAA10, DICER1, WWC1, CDX2, RAB14, CPEB3, CHD9, MPRIP, ELAVL1, TET2, YAP1, ROCK1, TNFRSF11A, CLTC, CD24

Column: mmc5.xlsx-TotalGO-Unnamed_1090
Caption: Multimedia component 5
Genes (23): NEDD9, BMP7, ZNF611, WEE1, SRCIN1, RUNX3, MICA, ANP32A, ADAMTS6, NFAT5, WWP1, FXN, KIF26B, PTPRD, ERCC2, S100PBP, TGIF2, NEFL, DAPK3, ELOVL1, UHRF1, IER2, CARHSP1

Column: mmc5.xlsx-TotalGO-Unnamed_1091
Caption: Multimedia component 5
Genes (23): DKK1, ZNRF3, FOXP1, MAP3K14, BDNF, BRAP, GATM, HMGA2, PBX3, ZNF248, PDE7A, RASSF5, PIK3CD, HSD17B1, BACH1, PIK3R1, MYC, LRRFIP1, NR1H3, IGFBP3, FOXO1, ADAMTS9, E2F6

Column: mmc5.xlsx-TotalGO-Unnamed_1092
Caption: Multimedia component 5
Genes (22): YES1, TLR4, RBBP4, CPEB1, CDK8, THRB, KLF12, TFAP2A, DNAJB11, IL6, HIF1A, SP7, SIRPA, FURIN, VEGFC, ST3GAL1, AKT2, CDKN2A, MUC1, GLI3, NABP1, RCAN1

Column: mmc5.xlsx-TotalGO-Unnamed_1093
Caption: Multimedia component 5
Genes (24): BTK, ANAPC16, TMEM64, HIF3A, PIM1, SDC1, PRKG1, FOXO3, MAGEA2, BRCA1, ITCH, NOVA1, CPEB2, NCAM1, LZTS1, NAIP, ILK, YWHAZ, POSTN, TXNIP, PAX3, PAK4, CDC42, PAX6

Column: mmc5.xlsx-TotalGO-Unnamed_1094
Caption: Multimedia component 5
Genes (23): MACC1, UBR5, PLCXD3, MT1M, SRCIN1, SPDEF, PDLIM5, ING4, CD274, XRCC5, OTUD7B, PTPRD, OTUB1, ITGB1, HDAC1, ONECUT2, CASP8AP2, PSMD9, ILF3, EPHA5, TF, ZFP36, TICAM2

Column: mmc5.xlsx-TotalGO-Unnamed_1095
Caption: Multimedia component 5
Genes (22): DOCK4, ZNF83, SNAI2, FOXP1, SCAI, E2F6, ITCH, ZNF493, POLE3, BRCA2, PTMS, NEDD4L, CCNE2, TNFRSF11A, JAK2, ACTR2, DAPK1, SLC16A1, EIF4G1, ZNFX1, FKBP5, ADAM9

Column: mmc5.xlsx-TotalGO-Unnamed_1096
Caption: Multimedia component 5
Genes (22): SLC2A1, CCL5, LSP1, HDAC8, IER2, JMY, GPS1, IRF9, VGLL4, CUL2, MYBL1, MUC1, RNF183, MTAP, LIN28A, YAP1, TP73, MORC3, CDK8, SOCS2, PTHLH, MCC

Column: mmc5.xlsx-TotalGO-Unnamed_1097
Caption: Multimedia component 5
Genes (21): HDAC2, TGFBI, RBAK, SMAD5, FAF1, CLTC, SDCBP2, LZTS1, MAGEA2, NCOR2, PPM1K, APOA5, SLC31A1, SKI, CIT, IFNB1, BBC3, TNFAIP3, RXRA, SRC, SAPCD2
